Paper: PMC2818769
Gene lists read by software from the paper's tables and supplementary files (Rummagene). Names were converted to human gene symbols, whatever the organism studied; row order is not kept.

Column: v1.xml-Table_2-Known_CancerGene_in_Region
Genes (6): PTEN, RB1, NF1, EGFR, CDK6, MET

Column: v1.xml-Table_3-Gene
Genes (10): PIK3R1, ERBB2, PIK3CA, NF1, PTEN, EGFR, IDH1, RB1, TP53, PDGFRA
